Paper: PMC12102395
Gene lists read by software from the paper's tables and supplementary files (Rummagene). Names were converted to human gene symbols, whatever the organism studied; row order is not kept.

Column: 41419_2025_7736_MOESM2_ESM.docx-0-Table_S1_Sequences_of_primers_used_for_RT-qPCR
Genes (8): TEAD1, NBR1, YAP1, TEAD4, TEAD2, USP8, CD274, TEAD3
